Source: Rummagene, which extracts columns of genes from supplementary tables. Genes are given as human symbols even where the study used another organism, and not in the table's order.

Genes (10): BARD1, DDX4, DUSP12, HACE1, HSD17B12, IL31RA, LIN28B, LMO1, NEFL, TP53
Column: v1.xml-Table_1-Candidate_Gene

Paper: PMC4707066
